Gene lists read by software from the paper's tables and supplementary files (Rummagene). Names were converted to human gene symbols, whatever the organism studied; row order is not kept.

Genes (11): MT3 MT1B MT1G MT1E MT1X MT1F MT4 MT1A MT1H MT2A MT1M
Column: 1477-5751-11-8.nxml--gene
Caption: Three SNPs did not fit into the Sequenom multiplexes: rs18**2**  Genotype and allele counts (and frequencies) in CD patients and in controlsMT4MT3MT2AMT1EMT1MMT1AMT1BMT1FMT1GMT1HMT1X

Paper: PMC3280932
